Gene lists read by software from the paper's tables and supplementary files (Rummagene). Names were converted to human gene symbols, whatever the organism studied; row order is not kept.

Genes (34): FUT8, TTC9, VGLL4, SACS, ITPKB, RAB29, TNFAIP8, STAG3, TNFRSF13B, NIPA2, SH3BP5, ARID3A, NR3C1, MAPK10, ZNF318, DCTD, ABHD17C, HDAC1, CREB3L2, PTK2, BCL6, PALD1, IFRD2, LMO2, CCND2, PIM2, PAG1, BSPRY, MYBL1, STAMBPL1, CYB5R2, IRAG2, ASB13, BATF
Column: pone.0012726.s001.xls-TableS1-Unnamed_1
Caption: **Table S1**  The 35 genes in our signature(0.03 MB XLS)  Click here for additional data file

Paper: PMC2938343
